Paper: PMC10815187
Gene lists read by software from the paper's tables and supplementary files (Rummagene). Names were converted to human gene symbols, whatever the organism studied; row order is not kept.

Column: genes-15-00063.nxml-Table_5-Genes
Genes (12): ALDH2, SDHB, ENO1, INSR, HK2, SORT1, SLC27A4, SDHA, NUP210, ABCB11, PC, SESN2
